Gene lists read by software from the paper's tables and supplementary files (Rummagene). Names were converted to human gene symbols, whatever the organism studied; row order is not kept.

Genes (45): ABO ACKR1 ASAP1 ATP2B4 BHLHE40 C1orf141 CCDC12 CCR5 CD40 CDH18 CFB CFH CFHR3 CXCR6 DEPDC5 EHMT2 FUT2 GRIN2A HBB HLA-B HLA-DOA HLA-DPA1 HLA-DPB1 HLA-DQB2 IFNL3 IFNL4 IL33R ITPA LACC1 MERTK MICB NOTCH4 OR51B5 OR51F1 PARD3B PLCE1 PRNP RIPK2 RNF7 SIGLEC5 SLC4A1 SNX20 TCF19 TNFSF15 UBE2L3
Column: ppat.1005680.s001.xlsx-Sheet1-ENTREZ_MAPPED_GENE
Caption: 10−8 [38] and from [39,40]. The data used to construct this figure are in **S1 Table**  SNPs associated with infectious disease.(XLSX)  Click here for additional data file

Paper: PMC4956310
